Source: Rummagene, which extracts columns of genes from supplementary tables. Genes are given as human symbols even where the study used another organism, and not in the table's order.

Genes (465): ABL2, ACOT7, ACP7, ACTB, ACTN1, ACTN4, ACTR3, ADAM9, ADGRL2, ADHFE1, ADORA2B, ADTRP, AFF3, AHNAK, AKAP13, AKR1E2, ALDH3A1, AMIGO2, AMN1, AMOTL1, ANKRD2, ANKRD33B, ANPEP, ANTXR2, ANXA1, ANXA2, ANXA2R, APBB2, APOLD1, ARF6, ARHGAP12, ARHGAP27, ARHGAP32, ARHGEF2, ARL4A, ASAP2, ATF7IP, ATG7, ATOX1, ATP1B1, AXL, AZIN1, B3GNT5, B4GALT5, BAG3, BAIAP2L1, BASP1, BCAR3, BCL10, BCL2L10, BDH1, BIN1, BIRC2, BIRC3, BIVM-ERCC5, BLID, BMAL1, BMAL2, BMERB1, BTD, BTN3A2, C11orf91, CACNA1A, CACNG6, CAPN12, CAPN2, CARD8, CBL, CBX5, CCDC57, CCND1, CD44, CD59, CD9, CDC42BPG, CDC42EP3, CDCA4, CDCP1, CDK17, CDKN2B, CEACAM16, CELF1, CFAP299, CFLAR, CIC, CIMIP1, CITED4, CLIP4, CLMP, CNIH3, COA1, CORO1C, COTL1, CRCP, CREB3L1, CRIM1, CRYBG1, CSNK1A1, CTNNBIP1, CTSB, CUBN, CUEDC1, CXCL2, CYP27C1, DCBLD1, DCBLD2, DCLK2, DDX47, DENND3, DGKD, DIP2B, DIRAS3, DNAH5, DNAJB12, DNAJB6, DNMBP, DOCK2, DOCK5, DOT1L, DPP9, DST, DUSP1, DUSP5, DUSP7, DYNC1H1, ECE1, EFHD2, EGFR, EGLN1, EID3, ELK3, ELOVL1, ELOVL6, EMP1, ENKUR, ENSA, EPHA2, ERRFI1, ETS1, EVC, EXD3, F2RL1, FAM133B, FAM222B, FAT1, FBXO46, FEZ2, FGD6, FHL2, FLNB, FLYWCH1, FMNL2, FNDC3B, FOSL2, FOXD1, FOXQ1, FRMD4A, FSCN1, GADD45A, GADD45B, GCNT2, GDF15, GEM, GJC1, GLDC, GLIS2, GNA12, GNAI2, GNG12, GPAT3, GPRC5A, GPX4, GRAMD1B, H4C11, HAPSTR1, HDAC7, HDLBP, HIPK2, HIPK3, HIVEP3, HK2, HMGA1, HOOK2, HOXB1, HOXB2, HOXC9, HPCAL1, HRC, HS3ST3A1, HSPA1B, HSPG2, HTR1D, IER2, IER3, IER5, IER5L, IFFO2, IFNGR2, IGSF6, IL1RAP, INPP4B, INPP5A, IQGAP1, IRAK2, IRF1, IRF2BP2, ITGA2, ITGA5, ITGA6, ITGB1, ITGB6, ITPRIP, ITPRIPL2, JADE2, JPT2, JUN, KAZALD1, KCMF1, KCNH3, KCNMA1, KCNQ5, KCNS1, KCTD4, KDM6B, KIAA2013, KICS2, KIF2C, KIF3C, KIRREL1, KLF4, KLF6, KRR1, KRT80, LARP1, LASP1, LDLR, LHFPL7, LIF, LIMK1, LIMS1, LMNA, LMNTD1, LTBP3, LTBP4, LYST, MACF1, MALL, MAML3, MAMSTR, MAP2K3, MAP3K14, MAP4K4, MAPK6, MAPKAP1, MAT2A, MB21D2, MBNL2, MBP, MBTD1, MCFD2, ME3, MEAK7, MECOM, MED15, MET, METTL27, MICAL2, MKNK2, MMP16, MMP20, MNT, MOK, MPDZ, MSANTD3, MSN, MSRA, MTHFD1L, MYEOV, MYH15, MYH9, MYO1E, MYO9B, MYOF, MYPN, NAT16, NAV3, NCOR2, NDST1, NDUFV2, NEDD4, NEK6, NES, NF2, NIBAN2, NINJ2, NKX2-6, NPAS2, NRG2, NT5E, NTSR1, NUAK2, OCIAD2, OGDH, OR4D9, PDE4A, PDE4B, PDE4D, PDGFC, PDP1, PEDS1, PEX14, PFKP, PHC2, PHLDA1, PIM3, PKIA, PKM, PLD6, PLEKHG6, PLXNA1, PNKP, POU2F2, PPFIBP1, PPM1H, PRDM8, PREP, PRKAG2, PROC, PRRC2B, PRSS23, PRTFDC1, PSMB7, PTGER4, PTK2, PTMA, PTP4A2, PTPA, PTPN14, PXN, PYGB, RAC1, RAD51B, RAD52, RAI1, RARG, RASA2, RASA3, RASSF8, RCC1, RECQL5, REP15, RFC3, RGS3, RHOH, RIPK1, RNF145, RNF182, RNF19B, RNF216, RP1, RPE65, RPL26L1, RPL37A, RPS15A, RPS16, RPS4X, RPS6KA2, RTN4, S100A16, S100A2, SACK1C, SASH1, SBNO2, SCAND1, SCG2, SCNN1A, SDC4, SDCCAG8, SEC14L1, SELENOT, SEMA4B, SEPTIN9, SERPINE1, SERTAD1, SH2B3, SH3BGRL3, SH3TC2, SHB, SIK2, SIPA1L3, SLC17A5, SLC25A37, SLC35F1, SLC35F2, SLC3A2, SLC4A7, SLC4A8, SMAD3, SMAD7, SMG9, SMS, SMURF2, SNX9, SORCS2, SOX4, SPAG9, SPC24, SPP1, SPP2, SPRED2, SREBF1, SRPX, SSH1, STK40, STN1, STOML1, STPG4, SYNJ2, TEX44, TFPI, TGFBI, TM4SF1, TM4SF18, TMC7, TMEM156, TMEM17, TMEM200A, TNFRSF1A, TNK2, TOM1L2, TRAF7, TRIM55, TRIO, TRPM8, TTC7A, TTLL11, TUBB2A, TUBB6, TXNRD1, UPP1, UQCRHL, VAMP3, VGLL4, VMP1, VPS37B, VXN, WDR25, WFDC3, WWTR1, YWHAQ, ZBED11, ZBTB38, ZC3H12A, ZC3H7B, ZFP36, ZFYVE28, ZHX3, ZMIZ2, ZNF184, ZNF267, ZNF281, ZNF778, ZP3, ZSWIM7, ZZZ3
Column: 41419_2021_4176_MOESM4_ESM.xlsx-Fig_2C_D_SE_Rank_FC-Gene_Name
Caption: Dataset 3

Genes (25): RAF1, SHC1, SHC2, SHC4, SHCBP1, SKI, SMAD1, SMAD2, SMAD3, SMAD4, SMAD5, SMAD6, SMAD7, SMAD9, SMURF1, SMURF2, TGFB1, TGFB1I1, TGFB2, TGFB3, TGFBI, TGFBR1, TGFBR2, TGFBR3, TGFBR3L
Column: 41419_2021_4176_MOESM4_ESM.xlsx-Fig_3A_Heatmap-Annotation_Divergence
Caption: Dataset 3

Genes (25): ARHGDIA, CD82, CDH6, COL1A2, COL3A1, COL6A1, COL6A3, CYTH2, DVL1, FN1, ICAM1, ITGB2, JUP, LRP1, MARCKSL1, MMP14, MMP16, MMP3, PCDHGC3, RHOC, RHOG, SSR1, TIMP1, TIMP3, WNT2B
Column: 41419_2021_4176_MOESM4_ESM.xlsx-Fig_3D_GSEA-PROBE
Caption: Dataset 3

Paper: PMC8476631
